Source: Rummagene, which extracts columns of genes from supplementary tables. Genes are given as human symbols even where the study used another organism, and not in the table's order.

Genes (1013): ACAP1, ACOT9, ACOX3, ACSL4, ACTA2, ACTB, ACTN4, ACTR3, ADAM19, ADAM8, ADAR, ADGRG1, ADGRG5, ADI1, ADISSP, ADTRP, AGK, AGO2, AHNAK, AHR, AIF1, AIMP1, AK4, AKR1A1, ALDOC, ALKBH5, ALOX5AP, ANK3, ANKLE2, ANP32B, ANTKMT, ANXA1, ANXA2, ANXA5, ANXA6, AP1G2, APBB1IP, APMAP, APOBEC3C, APOBEC3G, APOL2, APOL3, APOL6, APRT, ARAP1, ARAP2, ARF1, ARF4, ARHGAP15, ARHGAP45, ARHGDIA, ARHGDIB, ARHGEF3, ARID5A, ARL1, ARL4C, ARL5A, ARL6IP5, ARLN, ARMCX3, ARPC1B, ARPC5L, ARRB2, ASCL2, ASXL1, ATF5, ATP1B3, ATP2B4, ATP5F1C, ATP5MC2, ATP6V0B, AURKAIP1, BACH2, BAK1, BATF3, BBLN, BCL2L1, BCL2L11, BCL3, BCR, BIN1, BIN2, BLCAP, BLM, BNIP3L, BORCS5, BRWD1, BSG, BST2, BTG2, BTG3, C12orf57, C12orf75, C1QBP, C1orf21, CACYBP, CADM1, CALCOCO2, CALM1, CALM3, CALR, CAMK4, CAND1, CANX, CAPG, CAPN2, CARD16, CASP4, CAST, CBLB, CCDC107, CCDC12, CCDC85B, CCL20, CCL3, CCL3L3, CCL4, CCL4L2, CCL5, CCND2, CCND3, CCNG2, CCR4, CCR5, CCR6, CCR7, CCT2, CCT4, CCT5, CCT6A, CCT7, CD151, CD2, CD27, CD274, CD28, CD300A, CD37, CD3D, CD3E, CD3G, CD4, CD40LG, CD44, CD48, CD52, CD53, CD58, CD59, CD6, CD63, CD68, CD69, CD7, CD70, CD74, CD82, CD83, CD8A, CD96, CD99, CDC25B, CDC42SE2, CDK2AP2, CDK6, CDKN1A, CELF2, CFL1, CFLAR, CHMP4B, CHST12, CLCF1, CLDND1, CLEC2B, CLEC2D, CLIC1, CMTM6, CNN2, COA4, COMMD6, CORO1A, CORO1B, COTL1, COX17, COXFA4L3, CRELD2, CRTAM, CRTC2, CSF1, CSF2, CST7, CSTB, CTLA4, CTNNA1, CTPS1, CTSB, CTSC, CTSH, CTSS, CTSW, CXCL10, CXCL13, CXCL9, CXCR3, CXCR4, CXCR6, CYB561D2, CYB5A, CYBA, CYCS, CYLD, CYSTM1, CYTIP, DAD1, DAPP1, DAZAP2, DBI, DCTD, DCUN1D5, DDHD1, DDIT4, DDOST, DDX21, DDX60, DENND2D, DGKA, DKC1, DNAJB6, DNAJC1, DNPEP, DOCK2, DOCK8, DPP4, DPYD, DRC9, DTHD1, DTX3L, DUSP1, DUSP2, DUSP22, DUSP4, DYNLL1, DYNLT1, EBI3, EBNA1BP2, ECE1, EED, EEF1A1, EEF1B2, EEF1D, EGLN3, EGR2, EID1, EIF2AK2, EIF2S1, EIF3E, EIF3J, EIF4A1, EIF4G1, EIF5A, ELOC, EMC9, EML2, EML4, ENO1, ENO2, EPC1, EPSTI1, ERAP2, ERCC1, ESD, ETS1, ETS2, ETV7, EVL, EXOC2, EZH1, EZR, FABP5, FAM107B, FAM162A, FAM174C, FAM177A1, FAM3C, FAS, FASLG, FAU, FGFBP2, FHL3, FHOD1, FKBP4, FKBP5, FLNA, FLT3LG, FNDC9, FOS, FOXP3, FRMD4B, FSCN1, FTH1, FTL, FUOM, FURIN, FYB1, FYN, G3BP2, G6PD, GADD45A, GADD45B, GALM, GAPDH, GBP1, GBP2, GBP4, GBP5, GCSAM, GDE1, GDI2, GFI1, GIMAP4, GIMAP7, GK, GLIPR2, GLRX, GLUD1, GMFG, GNA15, GNG2, GNLY, GNPTAB, GOT2, GPR132, GPR137, GPR137B, GPR171, GPR183, GPR65, GPRIN3, GPSM3, GPX1, GRAP2, GRINA, GSDMD, GSTK1, GSTO1, GSTP1, GUK1, GZMA, GZMB, GZMH, GZMK, GZMM, H3-3A, HAPLN3, HAVCR2, HBEGF, HCST, HDAC2, HDAC3, HEATR5A, HELZ2, HIF1A, HIGD2A, HILPDA, HINT1, HLA-B, HLA-DPA1, HLA-DPB1, HLA-DQB1, HLA-DRB1, HLA-DRB5, HM13, HMGB1, HNRNPAB, HNRNPDL, HNRNPH3, HOPX, HPCAL1, HPRT1, HSP90AA1, HSP90AB1, HSP90B1, HSPA1A, HSPA5, HSPB1, HSPD1, HSPE1, HSPH1, HUWE1, ICAM1, ICAM2, ICAM3, ICOS, ID2, IDH2, IER3, IFI16, IFI35, IFI44L, IFI6, IFIH1, IFIT3, IFIT5, IFITM1, IFITM2, IFITM3, IFNG, IFNGR1, IFNGR2, IGF2R, IGFBP4, IGFLR1, IKBKE, IKZF1, IKZF3, IL10RA, IL12RB1, IL12RB2, IL15RA, IL16, IL21R, IL22, IL23A, IL2RA, IL2RB, IL2RG, IL32, IL4I1, IL7R, ILF2, ILK, IMPDH2, INPP4A, INSIG1, IQGAP2, IRF1, IRF4, IRF7, ISG15, ISG20, ITGA4, ITGAE, ITGB1, ITGB2, ITGB7, ITK, ITM2C, ITPR1, IZUMO4, JAKMIP1, JAML, JPT1, JUN, KCNN4, KDELR2, KDM5B, KDSR, KIF21A, KIF3B, KLF6, KLRB1, KLRC1, KLRD1, KLRG1, KMT2A, KMT2E, KPNA2, LAG3, LAIR2, LAMP3, LAPTM4A, LAPTM5, LBH, LCK, LCP1, LDHB, LEF1, LGALS1, LGALS3, LGALS3BP, LIMA1, LIMD2, LIMS1, LITAF, LMNA, LPAR2, LPIN2, LRP10, LSM7, LSP1, LSR, LST1, LTA, LTA4H, LTB, LTBP4, LY6E, LYST, MAF, MAL, MALT1, MANF, MAP2K3, MAP3K8, MAPK13, MAPK1IP1L, MAST4, MAT2B, MATK, MB21D2, MBNL1, MCRIP1, MDFIC, MEAF6, METTL23, METTL9, MFSD2A, MGAT1, MGAT4A, MICAL1, MICOS10, MIEN1, MITD1, MKRN1, MRPL3, MRPS12, MRTO4, MT-CO1, MT-ND4, MT2A, MTDH, MTFP1, MTHFD2, MX1, MYC, MYD88, MYDGF, MYH9, MYL12A, MYL6, MYO1G, NAE1, NAMPT, NANS, NCALD, NCOA7, NDUFAB1, NDUFS6, NDUFV2, NECAP2, NFATC3, NFKB1, NFKB2, NFKBIA, NFKBID, NHP2, NIBAN1, NIFK, NINJ1, NKG7, NME2, NME3, NMI, NOL7, NOLC1, NOP16, NOP53, NPC2, NPM1, NR3C1, NR4A1, NR4A3, NRAS, NRDC, NUB1, NUCB2, NUCLEOLIN, NUP62, OAS1, OAS3, ODC1, ODF2L, OLA1, OSM, OSTC, OSTF1, OXCT1, OXNAD1, P2RY8, P4HB, PABPC1, PAG1, PAK2, PARK7, PARP10, PARP12, PARP14, PARP9, PARVB, PASK, PCED1B, PCSK1N, PDCD1, PDCD5, PDE3B, PDE4A, PDE4B, PDE4D, PDIA3, PDIA4, PDIA6, PELI1, PFDN2, PFKFB3, PFN1, PGAM1, PGK1, PHF11, PHLDA1, PHLDA2, PIK3CG, PIK3IP1, PIM1, PIM2, PIM3, PKM, PLAAT4, PLAC8, PLAGL2, PLEK, PLGRKT, PLP2, PLSCR1, PMAIP1, PMVK, PNRC1, POLD2, POLR2I, POLR3GL, PPA1, PPIA, PPIB, PPIH, PPM1K, PPP1R15A, PPP1R18, PPP2R1A, PPP2R5C, PRDM1, PRDX1, PRDX4, PRELID1, PRELID3B, PRF1, PRKCB, PRKCQ, PRMT1, PRMT5, PRNP, PRR5L, PRSS23, PSAP, PSAT1, PSIP1, PSMA7, PSMB10, PSMB3, PSMB5, PSMB6, PSMB8, PSMB9, PSMC2, PSMD1, PSMD12, PSMD8, PSME1, PSME2, PSTPIP2, PTDSS1, PTGER2, PTGER4, PTMS, PTP4A3, PTPN1, PTPN22, PTPRC, PTPRCAP, PTPRJ, PTRH2, PYCR1, PYHIN1, R3HDM4, RAB11FIP1, RAB27A, RAB33A, RAB9A, RABEP1, RABGGTB, RAC1, RAC2, RALB, RALGAPA2, RAN, RANBP1, RANBP9, RANGAP1, RAP1B, RASAL3, RASGRP1, RBM3, RBMS1, RBPJ, RCAN3, RCSD1, RDX, REEP5, REL, RELB, RESF1, REXO2, RFC1, RFTN1, RGCC, RGS1, RGS14, RGS16, RGS19, RHOB, RHOF, RHOG, RHOH, RIN3, RIPOR2, RNF19A, RNF213, RORA, RPL10A, RPL11, RPL13, RPL13A, RPL18A, RPL19, RPL21, RPL22, RPL22L1, RPL23A, RPL26, RPL27A, RPL28, RPL29, RPL3, RPL30, RPL32, RPL34, RPL35A, RPL36, RPL36A, RPL37, RPL39, RPL41, RPL9, RPLP1, RPLP2, RPN1, RPN2, RPP30, RPS10, RPS12, RPS13, RPS14, RPS15A, RPS16, RPS17, RPS18, RPS19, RPS21, RPS23, RPS25, RPS27, RPS27A, RPS28, RPS29, RPS3, RPS3A, RPS4X, RPS4Y1, RPS5, RPS6, RPS6KA5, RPS8, RPSA, RRAGC, RTN4, RUNX3, S100A10, S100A11, S100A4, S100A6, S1PR1, S1PR5, SAMD3, SAMD9, SAMD9L, SAMHD1, SASH3, SAT1, SATB1, SDF2L1, SDF4, SEC23B, SEC61A1, SEC61B, SEC61G, SELENOK, SELL, SELPLG, SERBP1, SERPINB9, SGPL1, SH2D1A, SH2D2A, SH3BGRL3, SH3BP1, SHFL, SHMT2, SIAH2, SIRAL2, SIT1, SLA, SLA2, SLAMF1, SLAMF7, SLC12A6, SLC16A3, SLC1A5, SLC29A1, SLC2A3, SLC43A3, SLC4A1AP, SLC50A1, SLC75A1, SLC7A5, SLFN12L, SMCO4, SMG1, SMIM15, SMS, SND1, SNRPD1, SNRPE, SNX10, SNX20, SNX5, SNX9, SOCS1, SOCS2, SOCS3, SOD2, SOS1, SP100, SPART, SPCS2, SPCS3, SPHK1, SPINT2, SPOCK2, SPTAN1, SQSTM1, SRGN, SRI, SRM, SRP68, SRPK2, SRPRB, SSR3, SSR4, ST8SIA4, STARD3NL, STAT1, STAT3, STAT5A, STING1, STK17A, STK17B, STK4, STRAP, SUB1, SUCLG1, SUPT4H1, SURF4, SUSD3, SYNE1, SYNE2, SYNGR2, SYNRG, SYTL3, SZRD1, TAGAP, TANK, TAPBP, TBC1D10C, TBCB, TC2N, TCAF2, TCF7, TESC, TFRC, TGFBR3, TGIF1, THEMIS, TIFA, TIGIT, TIMM13, TIMP1, TKT, TLN1, TMED10, TMED2, TMED9, TMEM109, TMEM120A, TMEM123, TMEM147, TMEM14C, TMEM156, TMEM258, TMEM263, TMEM273, TMPRSS3, TMPRSS6, TMSB10, TMSB4X, TNF, TNFAIP3, TNFAIP8, TNFRSF14, TNFRSF18, TNFRSF1B, TNFRSF25, TNFRSF4, TNFRSF9, TNFSF10, TNFSF14, TNFSF8, TNIK, TNIP1, TOMM34, TOMM5, TOMM7, TPI1, TPM4, TPT1, TRAF1, TRAF4, TRAT1, TRIM21, TRIM22, TRIM56, TRIM69, TRMT112, TSC22D3, TTC39C, TUBA1B, TUBA1C, TUBA4A, TUBB, TUBB2A, TUBB4B, TWF2, TXN, TXNDC17, TXNIP, TYMP, TYROBP, UBASH3A, UBD, UBE2L3, UBE2L6, UCK2, UCP2, UFM1, UNC119, UPF2, UPP1, UQCRQ, USP15, VASP, VCP, VDAC1, VDAC3, VIM, VSIR, WIPF1, XAF1, XBP1, XCL1, XCL2, XRCC6, XRN1, YBX1, YIF1A, YWHAH, YWHAQ, ZACN, ZBED2, ZBTB32, ZBTB38, ZC3H12A, ZEB2, ZFAND5, ZFP36, ZFP36L2, ZYX
Column: Table_4.xlsx-cmv_5clusters_findallmarkers_RN-gene
Caption: compared with each other using the FindAllMarkers function, with the resulting DEGs shown in **Supplemental Table 4**  Click here for additional data file

Paper: PMC8691692
